Gene lists read by software from the paper's tables and supplementary files (Rummagene). Names were converted to human gene symbols, whatever the organism studied; row order is not kept.

Genes (5): BRAF HRAS KRAS NRAS TP53
Column: oncotarget-06-37663.nxml--Mutation

Genes (372): ABCA13 ABCA6 ABCA7 ABHD15 ABL1 ACCS ACHE ADAMTSL5 ADCY6 ADGRG4 AGFG2 ALDH1L1 ALDH8A1 ALKBH4 AMER1 ANKRD11 ANKS3 ANXA11 APP ARAF ARHGAP33 ARHGEF26 ASB12 ASIC2 ASXL1 ATP10B ATP11C ATP2B3 ATP6V0A4 ATP6V0B BAIAP3 BCL9 BDKRB2 BICD2 BLOC1S1 BPTF BRAF BTD C1QTNF3 C1QTNF9 C3 CACNA1A CACNA1S CALCOCO1 CCDC102A CCDC3 CCDC30 CCL3 CD5 CD58 CFAP43 CHMP4A CHRNB4 CHST15 CHSY3 CIAO3 CIZ1 CMA1 CNGA3 CNNM2 CNTNAP5 COG8 COL22A1 COX15 CPXCR1 CRKL CSMD1 CSMD3 CT47B1 CUL1 CUL3 CUL4B CUX1 CWC15 CXADR CYB561D2 CYP4F11 DCUN1D2 DDX39A DDX41 DENND3 DGKB DGKQ DHX34 DLL1 DNAH10 DNAH11 DNAH3 DNAH8 DOCK6 DOT1L DRC9 DSCAML1 EIF1AX EIF2S1 EIF3L ELP3 EPHA10 ERBB2 ESCO2 EZH1 F12 F2 FAM47C FAM9B FANCC FCRL1 FERMT3 FGD2 FHIP2A FILIP1L FKBP5 FKRP FLG FLNA FOXN3 FRAS1 FXR2 GABRA5 GALNT13 GATA6 GATAD2A GJB4 GOLM1 GOSR1 GPKOW GPR31 GPR85 GREB1 GRK1 GSTCD HAO1 HAUS3 HAUS7 HBZ HCFC1 HECTD4 HECW2 HEPHL1 HK3 HMGB1 HOOK2 HPSE2 HSPD1 HTRA3 HUWE1 IBTK IFT172 ILF2 INO80D INPP5A INSRR INTS2 IRX3 ISLR2 ITGB2 ITLN1 ITPKB IWS1 KCNA5 KCNH1 KCNJ12 KDM5A KDM5C KIF26A KIF2B KIF5A KLK5 KMT2A KRAS KRT18 KRTAP5-7 LAMC3 LARP4 LAS1L LDLRAD3 LMO7 LNP1 LOXL4 LRFN5 LRP1 LRP2BP LRRC59 LTBP3 LY75 LZTR1 MACF1 MAGI3 MAN2A2 MAP7D3 MATK MCM6 MED12L MEGF8 MFN2 MGLL MICALL1 MLC1 MMRN2 MPDZ MPPED2 MRPS28 MRPS5 MTMR1 MTMR8 MUC17 MUC5B MVP MYBL2 MYH13 MYO1E MYO7A MYO7B NALF1 NCK1 NCOR2 NDST1 NEMP1 NF1 NKRF NLRP4 NOTO NPFFR2 NR1H3 NRAS NTAN1 NTRK3 NUTM2G ODF2 OR4N4 OR52K2 OR52N5 OR5J2 OR6A2 OR6S1 ORM2 OSBPL10 PAK1 PAX3 PCDH1 PCDH11X PCDHB14 PCDHB5 PCSK6 PCSK7 PIGX PIK3C2B PKD1L1 PKD2L2 PLCB4 PLCG2 PLEKHG4B POLR3B PPFIA3 PPT1 PRDM14 PRKCE PRKCI PROC PRSS12 PSG9 PTCHD1 PTDSS1 PTPRB PTPRN2 PTPRZ1 RAD9B RANBP6 RASSF1 RBM19 RCVRN RGPD3 RICTOR RIN2 RNASE1 ROBO4 RTEL1 RTKN RYR1 RYR3 SARDH SCAF1 SCFD1 SEMA3F SETD4 SF3B1 SFMBT2 SIGLEC1 SIGLEC6 SLC22A13 SLC2A11 SLC39A5 SLC45A2 SLC9B1 SLITRK2 SMARCA4 SMC1B SMG1 SMPX SMYD3 SPANXN4 SPATA31A3 SPTBN1 STAU1 STK31 STRC SULF2 SV2A SYNE1 SYT14 TANC2 TBC1D10B TBCE TCERG1L TCHHL1 TDP2 TEAD1 TEAD3 TECRL TEF THNSL1 TIMD4 TLE2 TM9SF1 TMC2 TMEM131L TMEM169 TMEM52 TMF1 TMPRSS7 TNK1 TNRC6B TP53 TPCN1 TPD52 TRPM2 TSC1 TTLL4 TTN TUT1 TXNDC16 TYR UBQLN1 UBR3 UFD1 UPP1 USP30 USP31 USP9X VSTM4 WASHC5 WDR17 WDR7 WDR82 WFIKKN1 WRN XKR6 ZDHHC22 ZFR2 ZFYVE26 ZFYVE9 ZIC3 ZNF112 ZNF124 ZNF226 ZNF302 ZNF407 ZNF440 ZNF449 ZNF687 ZNF827 ZNF831
Column: oncotarget-06-37663-s004.xlsx-Table_S7-Unnamed_3
Caption: validation rate of 91%, and 10/19 Pindel-only variants, achieving a validation rate of 50% (**Supplementary Table S7**)

Genes (369): ABCA13 ABCA6 ABCA7 ABHD15 ABL1 ACCS ACHE ADAMTSL5 ADCY6 ADGRG4 AGFG2 ALDH1L1 ALDH8A1 ALKBH4 AMER1 ANKRD11 ANKS3 ANXA11 APP ARAF ARHGAP33 ARHGEF26 ASB12 ASIC2 ASXL1 ATP10B ATP11C ATP2B3 ATP6V0A4 ATP6V0B BAIAP3 BCL9 BDKRB2 BICD2 BLOC1S1 BPTF BRAF BTD C1QTNF3 C1QTNF9 C3 CACNA1A CACNA1S CALCOCO1 CCDC102A CCDC3 CCDC30 CD5 CD58 CFAP43 CHMP4A CHRNB4 CHST15 CHSY3 CIAO3 CIZ1 CMA1 CNGA3 CNNM2 CNTNAP5 COG8 COL22A1 COX15 CPXCR1 CRKL CSMD1 CSMD3 CT47B1 CUL1 CUL3 CUL4B CUX1 CWC15 CXADR CYB561D2 CYP4F11 DCUN1D2 DDX39A DDX41 DENND3 DGKB DGKQ DHX34 DLL1 DNAH10 DNAH11 DNAH3 DNAH8 DOCK6 DOT1L DRC9 DSCAML1 EIF1AX EIF2S1 EIF3L ELP3 EPHA10 ERBB2 ESCO2 EZH1 F12 F2 FAM47C FAM9B FANCC FCRL1 FERMT3 FGD2 FHIP2A FILIP1L FKBP5 FKRP FLG FLNA FOXN3 FRAS1 FXR2 GABRA5 GALNT13 GATA6 GATAD2A GJB4 GOLM1 GOSR1 GPKOW GPR31 GPR85 GREB1 GRK1 GSTCD HAO1 HAUS3 HAUS7 HBZ HCFC1 HECTD4 HECW2 HEPHL1 HK3 HMGB1 HOOK2 HPSE2 HSPD1 HTRA3 HUWE1 IBTK IFT172 ILF2 INO80D INPP5A INSRR INTS2 IRX3 ISLR2 ITGB2 ITLN1 ITPKB IWS1 KCNA5 KCNH1 KCNJ12 KDM5A KDM5C KIF26A KIF2B KIF5A KLK5 KMT2A KRAS KRT18 KRTAP5-7 LAMC3 LARP4 LAS1L LDLRAD3 LMO7 LNP1 LOXL4 LRFN5 LRP1 LRP2BP LRRC59 LTBP3 LY75 LZTR1 MACF1 MAGI3 MAN2A2 MAP7D3 MATK MCM6 MED12L MEGF8 MFN2 MGLL MICALL1 MLC1 MMRN2 MPDZ MPPED2 MRPS28 MRPS5 MTMR1 MTMR8 MUC17 MUC5B MVP MYBL2 MYH13 MYO1E MYO7A MYO7B NALF1 NCK1 NCOR2 NDST1 NEMP1 NF1 NKRF NLRP4 NOTO NPFFR2 NR1H3 NRAS NTAN1 NTRK3 NUTM2G ODF2 OR4N4 OR52K2 OR52N5 OR5J2 OR6A2 OR6S1 ORM2 OSBPL10 PAK1 PAX3 PCDH1 PCDH11X PCDHB14 PCDHB5 PCSK6 PCSK7 PHF24 PIGX PIK3C2B PKD1L1 PKD2L2 PLCB4 PLCG2 PLEKHG4B POLR3B PPFIA3 PPT1 PRDM14 PRKCE PRKCI PROC PRSS12 PSG9 PTCHD1 PTDSS1 PTPRB PTPRN2 PTPRZ1 RAD9B RANBP6 RASSF1 RBM19 RCVRN RGPD3 RICTOR RIN2 RNASE1 ROBO4 RTEL1 RTKN RYR1 RYR3 SARDH SCAF1 SCFD1 SEMA3F SETD4 SF3B1 SFMBT2 SIGLEC1 SIGLEC6 SLC22A13 SLC2A11 SLC39A5 SLC45A2 SLC9B1 SLITRK2 SMARCA4 SMC1B SMG1 SMPX SMYD3 SPANXN4 SPTBN1 STAU1 STK31 STRC SULF2 SV2A SYNE1 SYT14 TANC2 TBC1D10B TCERG1L TCHHL1 TDP2 TEAD1 TEAD3 TECRL TEF THNSL1 TIMD4 TLE2 TMC2 TMEM131L TMEM169 TMEM52 TMF1 TMPRSS7 TNK1 TNRC6B TP53 TPCN1 TPD52 TRPM2 TSC1 TTLL4 TTN TUT1 TXNDC16 TYR UBQLN1 UBR3 UFD1 UPP1 USP30 USP31 USP9X VSTM4 WASHC5 WDR17 WDR7 WDR82 WFIKKN1 WRN XKR6 ZDHHC22 ZFR2 ZFYVE26 ZFYVE9 ZIC3 ZNF112 ZNF124 ZNF226 ZNF302 ZNF407 ZNF440 ZNF449 ZNF687 ZNF827 ZNF831
Column: oncotarget-06-37663-s004.xlsx-Table_S7-Unnamed_17
Caption: validation rate of 91%, and 10/19 Pindel-only variants, achieving a validation rate of 50% (**Supplementary Table S7**)

Paper: PMC4741956
